Paper: PMC5731897
Gene lists read by software from the paper's tables and supplementary files (Rummagene). Names were converted to human gene symbols, whatever the organism studied; row order is not kept.

Column: oncotarget-08-101572.nxml--Gene_Name
Caption: from siRNA transfected cells confirmed that there was efficient silencing of PLAUR expression (Figure **1**)  List of genes represented in the heatmap with known biological functionsTTC3LY6G6FSPTY2D1BRCA2WAPALPEX13MUTEDAK098147PPP1R15BENST00000390468LOC100270680GOLGA6L6ENST00000326147A_33_P3232066DUX4LOC100132733COPB1ENST00000367860RRM2BHELZA_24_P704878ACP5PCBP3ENST00000390426A_33_P3307192CLEC1BLOC644280CCNT1LOC100128126KRTCAP2MYO7AIMP5RICH2LOC100126447SCARNA7GPTENST00000316698ZNF799CACNA2D3C19orf38ENST00000368941STAB2TAP1AURKAMYADML2C2orf81ENST00000350501AGPAT1ENST00000390376C1orf226GPSM1C10orf92FAM90A10DOLKA_33_P3314352KCNS1GDPD5GRHPRSULT2A1PGLYRP3EXD1SEPW1FBXO48ASPDHFAM20CFLJ37396SNAR-G1RGS9DLEU2LVPS37AENST00000304813NOX5TTLL12LOC100131686LOC100128319ENST00000379256CLDN19
Genes (51): KRTCAP2 FBXO48 ACP5 KCNS1 C2orf81 GOLGA6L6 BLOC1S5 CLDN19 GRHPR GDPD5 VPS37A SELENOW DOLK C19orf38 PEX13 HELZ TTC3 CLEC1B COPB1 GPSM1 FAM20C WAPL TAP1 PGLYRP3 SPTY2D1 BRCA2 PCBP3 GPT TTLL12 CFAP46 FAM90A10 AGPAT1 RGS9 ZNF799 MYADML2 CCNT1 ASPDH AURKA SULT2A1 SPPL2C NOX5 ARHGAP44 LY6G6F EXD1 CACNA2D3 STAB2 MYO7A PPP1R15B RRM2B DUX4 C1orf226

Column: oncotarget-08-101572-s005.xlsx-Sheet1-Unnamed_0
Caption: 100 most up- and down-regulated genes in these cases are shown in Supplementary Tables 1-**4**
Genes (81): BCAP29 CYP2F1 PRICKLE4 WLS ATP10A ZNF251 APOLD1 TESMIN KRT81 CD40 FECH CNP CFAP251 FUT1 LRP8 TRPV2 CFL2 APLN TRIOBP ZC3HAV1 MELTF STAU2 ANGPTL2 FAM9A MR1 YWHAE CEP290 CTRC KRT83 ADAMTSL1 SYNE3 NDUFAF3 HNRNPU ADNP BACE1 DCP1B ARHGAP5 CSPG4 ARHGAP22 CSTPP1 PLAUR TRAPPC10 TNS1 CAMK2G CATSPER2 ABCC3 CARS2 B3GNT3 GPER1 SLC38A12 GALM DENND10 SMARCD3 FUT8 ANKRD1 RABL2A SLC16A2 NPAS2 ZNF264 SHANK2 AGO1 RRM2 XK MYO10 OR52K1 SPECC1 PGM2L1 CCDC149 JHY ZNF789 PRKACB LRRC20 SLC6A3 GANC YBEY GNAZ AMDHD1 NMRK1 RFT1 THUMPD2 FAN1

Column: oncotarget-08-101572-s003.xlsx-Sheet1-Unnamed_0
Genes (78): DENND10 DCP1B ANKRD1 TRAPPC10 NRSN1 CCR8 CD83 CALM3 SERPINE1 CAMK2G GPER1 AGO1 ZC2HC1A BACE1 CD207 YBEY IPCEF1 VCL GASK1B ARHGAP5 ZXDC KDM1B MIPEP CCDC149 PGM2L1 SDHC FUT8 PSMA3 SLC38A12 ANO6 SLC36A1 ABLIM2 BZW2 GNA15 ATP10A BET1L CHN2 MPRIP NMRK1 IFI44 CARS2 ZNF789 DPP3 HNRNPU SLC16A2 KIAA0513 KRT83 NFX1 XK TRPV2 ARHGAP22 ADNP GANC CSPG4 CFL2 APOLD1 THEMIS CNP DIS3 FAN1 OASL THUMPD2 NPAS2 PLAUR HEATR3 CD40 PRKACB RFT1 SYNE3 ZBTB47 STAU2 ADAMTSL1 EPHB2 CENPI GALM KRT81 TRIOBP WLS

Column: oncotarget-08-101572-s004.xlsx-Sheet1-Supplementary_table_S3_List_of_the_100_most_up-regulated_genes_on_DNA_damage_and_silencing_PLAUR
Genes (74): EDN1 ZNF616 RAB14 ZNF202 MSI2 CDK14 LRRC70 LYPLAL1 G3BP2 LHFPL4 SIRAL2 USP48 PDLIM5 CPLX1 WDR33 PRKCE GANAB PDCD1LG2 RUNX1 TRIM11 ACTG2 CCN4 PHF20L1 PIN4 FNBP1 SMPD3 GATAD2A STMN3 ZMYM5 ABCD3 WIPF1 PTPN2 AK2 ARHGEF9 CEMIP MIMS2 ADM UBXN10 SNRPE DDX31 RPS14 MAPK1 DCP2 TMEM145 COBL ZNF267 FAM209A MMP21 STX12 FAM209B ROR1 FHL2 GARNL3 ZNF649 DCSTAMP PPM1E TPM4 NRP1 NOLC1 SCG2 TMEM198 ADAMTS6 SCAF11 HAS2 HRH1 CYP1B1 KRTAP2-3 SYNCRIP STRA8 ZSCAN25 SAT1 MMP24 GOLGA7B DNMT3A

Column: oncotarget-08-101572-s002.xlsx-Sheet1-Unnamed_0
Caption: damage; the 100 most up- and down-regulated genes in these cases are shown in **Supplementary Tables 1**
Genes (78): MIMS2 ETNK1 ZSCAN25 MMP24 SIRAL2 FAM209A NALF1 PTPRJ PRKCE SSH2 ROR1 EDN1 ING3 MAPK1 GOLGA7B USP48 FAM209B ZNF616 HRH1 FHL2 SCAF11 GATAD2A ACTG2 AGBL2 UBE3B ABCD3 FBXO43 ZMYM5 RAB14 SMPD3 ZNF267 CALCOCO2 LRRC70 PPM1E FAM120C PRSS23 AK2 SEC31B CD274 ADM CASP7 TPR LYPLAL1 RPS14 HAUS6 PRKACB CHD6 PHF20L1 KRTAP2-3 MSI2 SAT1 SYNCRIP SRI ZNF649 IL1RAP DDX31 CYP1B1 WIPF1 LHFPL4 PTPN2 FEZF2 SCG2 PDLIM5 PHF14 TMEM198 PIN4 G3BP2 NRP1 GARNL3 STX12 WDFY3 NOLC1 RIC8B ARHGEF9 HNRNPLL ITPK1 WDR33 PAQR6
